Paper: PMC8484507 (part 1 of 2)
Gene lists read by software from the paper's tables and supplementary files (Rummagene). Names were converted to human gene symbols, whatever the organism studied; row order is not kept.

Column: main.nxml--Gene
Caption: responders, CDKN2A, CYLD, and TET2 were mutated in more than one sample (Figure 2A; **Table 3**)  Summary of somatic variantsNon-responderPD1-001ABL1ACVR1ACVR2AARID1ABAP1BRAC1CDKN2ACUX1CYLDEP300ERBB3EZH2FANCGFBXW7FGFR2FGFR4FLCNKAT6AKMT2CKMT2DNFKBIEPTPN13ROS1SETD2SOCS1TET1TET2TP53WAS
Genes (28): ABL1, ACVR1, ACVR2A, ARID1A, BAP1, CDKN2A, CUX1, CYLD, EP300, ERBB3, EZH2, FANCG, FBXW7, FGFR2, FGFR4, FLCN, KAT6A, KMT2C, KMT2D, NFKBIE, PTPN13, ROS1, SETD2, SOCS1, TET1, TET2, TP53, WAS

Column: mmc2.xlsx-Table_S1-Unnamed_1
Caption: and PD1-011 showed higher mRNA expression of PD-L1 than the non-responders (p = 0.0031) (**Table S1**)  Table S1. List of TPM value of the immune checkpoint regulator genes, related to Figure 3
Genes (12): CD274, CD276, CD96, CTLA4, HAVCR2, ICOS, IDO1, LAG3, NT5E, PDCD1, TIGIT, TNFSF4

Column: mmc4.xlsx-Table_S3-Unnamed_1
Caption: false discovery rate (FDR) of ≤0.1% and log fold change of 2 (Figure 3A; **Table S3**)  Table S3. List of differentially expressed genes, related to Figure 3
Genes (2309): A1BG, A1CF, A2ML1, AACS, AADAC, AADACL2, AADAT, ABCA13, ABCA2, ABCA3, ABCA6, ABCA8, ABCB11, ABCC8, ABCD2, ABCG5, ABCG8, ABI3BP, ABO, ACHE, ACKR1, ACKR3, ACOT12, ACSBG1, ACSM2A, ACSM2B, ACSM5, ACSS2, ACSS3, ACTL8, ACY3, ADA, ADAD2, ADAM11, ADAM19, ADAM28, ADAMDEC1, ADAMTS9, ADAP1, ADCY1, ADCY8, ADCYAP1, ADD2, ADGRB1, ADGRE1, ADGRE3, ADGRG2, ADGRG7, ADGRV1, ADH1B, ADH4, ADIPOQ, ADIRF, ADORA2A, ADPRHL1, ADRA1A, ADRB2, ADSS1, AFF2, AFM, AGTR1, AGTR2, AGXT, AGXT2, AHNAK2, AHSG, AIF1L, AIM2, AIRE, AK4, AK5, AKR1B10, AKR1C4, AKR1D1, AKT3, ALB, ALDH1A1, ALDH8A1, ALDOB, ALKAL1, ALKAL2, ALLC, ALOX15B, ALPG, ALPI, ALPK2, ALPL, AMBP, AMDHD1, AMH, AMPD1, AMPH, AMTN, AMY1C, ANGPT1, ANGPTL3, ANKRD18A, ANKRD18B, ANKRD29, ANKRD30B, ANKRD35, ANKRD44, ANKRD55, ANKRD63, ANO4, ANO7, ANTXRL, AOAH, AOC1, AP3B2, APCS, APLN, APOA1, APOA2, APOA5, APOB, APOBEC3H, APOC3, APOD, APOF, APOH, APOL3, AQP12A, AQP12B, AQP3, AQP5, AQP6, AQP7, AQP9, ARFGEF3, ARG1, ARHGAP15, ARHGAP26, ARHGAP32, ARHGAP39, ARHGAP40, ARHGEF16, ARHGEF4, ARL14, ARMC12, ARRDC5, ART1, ART4, ART5, ARTN, ARVCF, ARX, ASCL1, ASCL2, ASCL3, ASCL4, ASGR1, ASGR2, ASS1, ASTN2, ATAD3C, ATG9B, ATP13A5, ATP1A3, ATP1A4, ATP2B2, ATP2B3, ATP2C2, ATP4A, ATP4B, ATP6V0A4, ATP6V0E2, ATP6V1B1, ATP8A2, ATP8B4, ATXN3L, AVPR1B, B3GALT1, B3GNT3, B3GNT7, B4GALNT2, B4GALNT4, BAAT, BAG1, BAIAP2, BAMBI, BARHL2, BARX2, BATF, BCAR3, BCAT1, BCL11B, BCL2A1, BCL2L14, BEND4, BHLHE22, BICDL2, BIK, BIN2, BIRC3, BLK, BMAL2, BMP10, BMP2, BMP2K, BMX, BNIP5, BNIPL, BPIFB4, BRINP2, BRME1, BRSK1, BSND, BTBD16, BTG1, BTLA, BTN2A2, BTN3A1, BTN3A3, BTNL8, BUB1B-PAK6, C10orf105, C10orf90, C11orf16, C11orf52, C14orf180, C16orf96, C19orf33, C1QL1, C1QL4, C1QTNF1, C1QTNF8, C1S, C1orf116, C1orf210, C2CD4A, C2CD4C, C3orf22, C4BPA, C4BPB, C4orf50, C6, C6orf118, C6orf132, C6orf15, C8A, C8B, C9, CA10, CA4, CA5A, CA9, CABP4, CACNA1A, CACNA1B, CACNA1D, CACNA2D1, CACNA2D2, CACNG4, CACNG5, CADM2, CADM3, CADPS2, CALB2, CALCA, CALCB, CALHM1, CALHM3, CALHM6, CALML3, CALML6, CALN1, CALY, CAMK1G, CAMK2B, CAMK2D, CAMP, CAPN13, CAPN6, CAPNS2, CAPSL, CAPZA3, CARD11, CARD14, CARD16, CASKIN1, CASP10, CASR, CATSPERB, CAV1, CBARP, CBLN2, CCDC141, CCDC177, CCDC194, CCDC3, CCDC33, CCDC50, CCDC69, CCDC70, CCDC74A, CCDC74B, CCDC80, CCL11, CCL14, CCL16, CCL20, CCL25, CCL4, CCL5, CCL7, CCL8, CCND2, CCNE1, CCNO, CCNP, CCR1, CCR2, CCR4, CCR5, CCR6, CCR7, CCR8, CD163, CD177, CD180, CD19, CD1C, CD2, CD200, CD200R1L, CD209, CD22, CD244, CD247, CD274, CD300E, CD36, CD37, CD38, CD3D, CD3E, CD3G, CD40LG, CD48, CD5, CD53, CD6, CD69, CD70, CD74, CD79A, CD80, CD84, CD86, CD8B2, CD96, CDA, CDC20B, CDC42EP3, CDC50B, CDH12, CDH15, CDH19, CDH23, CDH26, CDH6, CDHR4, CDIN1, CDKN1C, CDON, CDRT4, CDS1, CDX2, CDY1, CEACAM1, CEACAM16, CEACAM20, CEACAM21, CEACAM4, CEACAM5, CEBPA, CEL, CELF3, CEND1, CEP135, CEP15, CFAP251, CFAP299, CFAP46, CFAP57, CFAP61, CFAP74, CFAP77, CFAP90, CFAP99, CFC1, CFH, CFHR2, CFHR4, CFHR5, CFP, CFTR, CHCHD10, CHD5, CHDH, CHGA, CHMP4C, CHRDL1, CHRDL2, CHRM2, CHRM3, CHRM4, CHRNA10, CHRNA4, CHRNA6, CHRNB2, CHRND, CHRNG, CHST3, CHST8, CIB2, CIDEA, CIDEC, CIITA, CIMIP1, CIMIP2C, CKB, CKMT1A, CKMT1B, CLCN4, CLCNKA, CLCNKB, CLDN8, CLDN9, CLEC12A, CLEC18C, CLEC1A, CLEC2B, CLEC2D, CLEC2L, CLEC4C, CLEC4D, CLEC4E, CLEC6A, CLEC7A, CLEC9A, CLIC2, CLPSL2, CLSTN2, CNFN, CNGA2, CNR1, CNR2, CNTFR, CNTN2, CNTN3, COBL, COL11A2, COL17A1, COL19A1, COL21A1, COL25A1, COL28A1, COL4A4, COL6A5, COL9A1, COL9A3, COMTD1, COX6B2, COXFA4L3, CP, CPA3, CPA4, CPA6, CPB2, CPEB1, CPLX2, CPN1, CPN2, CPNE7, CPS1, CPT1C, CR1, CR1L, CR2, CRABP2, CRACDL, CRACR2B, CRB2, CREB3L1, CREB3L3, CRHBP, CRHR1, CRIP1, CRLF1, CROCC2, CRP, CRTAM, CRYAB, CRYBG1, CRYBG2, CRYM, CSAG1, CSF2RA, CSF2RB, CSF3, CSMD1, CSMD2, CSMD3, CSPG5, CSRP2, CSRP3, CST1, CST6, CSTA, CT45A1, CT45A3, CTAG1A, CTAG1B, CTLA4, CTNNA2, CTNNA3, CTTNBP2, CTXN1, CUX2, CWH43, CXCL1, CXCL10, CXCL11, CXCL13, CXCL6, CXCL8, CXCL9, CXCR4, CXCR5, CXXC5, CXorf49, CXorf51A, CXorf65, CYB5R2, CYP1A2, CYP26A1, CYP26B1, CYP2B6, CYP2C19, CYP2C9, CYP2W1, CYP3A4, CYP3A5, CYP3A7, CYP4A11, CYP4B1, CYP4F12, CYP4F2, CYP4F3, CYP4F8, CYP4X1, CYP4Z1, CYP8B1, CYTH4, CYTIP, DAB1, DACH1, DACH2, DACT2, DAPL1, DAPP1, DAW1, DAZ1, DAZ3, DAZ4, DAZL, DBN1, DBNDD1, DBX2, DCAF12L1, DCAF8L1, DCC, DCDC2, DCLK1, DCX, DDX60L, DEFB1, DEFB124, DEFB4B, DEGS2, DHRS2, DHRS9, DIO3, DIPK1C, DIRAS1, DIRAS2, DISP2, DKK1, DLG2, DLX1, DLX3, DMBT1, DMBX1, DMD, DMKN, DMP1, DMRT1, DMRT2, DMRT3, DMTN, DNAH11, DNAH12, DNAH2, DNAH8, DNAI1, DNAI7, DNAJC22, DNAJC6, DOCK10, DOCK2, DOK5, DOK7, DPEP1, DPEP3, DPF1, DPP10, DPP6, DPRX, DPT, DPYD, DPYSL4, DPYSL5, DRAM1, DRGX, DSC1, DSCAM, DSG3, DSPP, DTHD1, DUOXA1, DUSP10, DUSP29, DUSP9, DYTN, EBI3, ECRG4, EDARADD, EEF1A2, EFEMP1, EFNA2, EFNB3, EFR3B, EGR4, EHF, EIF4E1B, ELAPOR1, ELAVL2, ELAVL3, ELF5, ELFN2, ELMO1, ELOA2, ELOVL2, ELOVL4, ELOVL5, ENAM, ENDOG, ENHO, ENPP2, ENPP6, ENTHD1, ENTPD2, ENTPD8, ENTREP1, ENTREP2, EOMES, EPB41L1, EPHA4, EPHA5, EPHA6, EPHA8, EPHB3, EPHX4, EPN3, EPPIN, EPPK1, EPSTI1, EPYC, ERAP2, ERAS, ERBB4, ERC2, ERFE, ERICH3, ERMN, ERO1B, ERVH48-1, ERVV-1, ESM1, ESPN, ESRRB, ESRRG, ETNK2, ETV1, ETV4, EVC, EVI2B, EVPLL, EXOC3L4, EYA4, F10, F11, F13A1, F13B, F2, F5, F8A1, F8A2, F9, FABP1, FABP4, FABP6, FADS6, FAM110C, FAM131C, FAM135B, FAM163A, FAM171A2, FAM177B, FAM47A, FAM47C, FAM9A, FAS, FASLG, FAT2, FATE1, FAXC, FBN2, FBP2, FBXW7, FCAMR, FCAR, FCER2, FCGR2B, FCHO1, FCMR, FCN1, FCRL1, FCRL2, FCRL3, FCRL4, FCRLA, FCRLB, FDCSP, FETUB, FEZ1, FEZF2, FFAR2, FFAR4, FGA, FGB, FGD5, FGF1, FGF10, FGF12, FGF17, FGF2, FGF21, FGF5, FGG, FGL1, FGL2, FHOD3, FIBCD1, FKBP5, FKBP6, FLT3, FMO3, FOLR1, FOXD3, FOXD4, FOXD4L3, FOXE1, FOXE3, FOXG1, FOXI1, FOXI3, FOXJ1, FOXL2, FOXL2NB, FOXN4, FOXQ1, FOXR1, FPR2, FREM3, FRG2, FRG2C, FRK, FRMD4A, FRMPD2, FRMPD3, FSD1, FTCD, FUT3, FUT5, FUT6, FXYD2, FXYD4, FYB1, FZD10, G6PC1, GABBR2, GABRA1, GABRA3, GABRA4, GABRB1, GABRB2, GABRD, GABRG2, GABRG3, GABRQ, GAD1, GAL, GAL3ST2, GAL3ST3, GALNT15, GALNT9, GAMT, GAS2, GAST, GATA3, GATM, GBP1, GBP4, GBP5, GBP7, GC, GCGR, GCKR, GCNT2, GCNT3, GDF2, GFI1, GGT6, GHR, GIMAP2, GIMAP4, GIMAP5, GIPC2, GIPC3, GJA1, GJA3, GJB3, GKN2, GLDN, GLIS1, GLP1R, GLRA3, GLYAT, GLYATL1, GLYATL3, GNLY, GOLGA6D, GOLGA6L1, GOLT1A, GP1BB, GP2, GPD1, GPLD1, GPR12, GPR132, GPR143, GPR149, GPR15, GPR152, GPR15LG, GPR174, GPR25, GPR39, GPR62, GPRC5A, GPRIN2, GPT2, GRAP2, GREM1, GRIK3, GRIK5, GRIN3A, GRK1, GRK3, GRM1, GRM3, GRM7, GRP, GSAP, GSTA1, GSTM4, GSTT2B, GSX1, GSX2, GUCY2F, GYG2, GZMA, GZMB, GZMH, GZMK, H1-1, H4C12, HABP2, HAMP, HAND2, HAO1, HAO2, HAP1, HAS2, HAVCR1, HDAC9, HDC, HEPACAM, HEPHL1, HES2, HES5, HES6, HFE, HHATL, HJV, HLA-B, HLA-DOA, HLA-DOB, HLA-DQA1, HLA-DQB1, HLA-DRA, HLA-DRB1, HLA-DRB5, HLX, HMGCS2, HMSD, HMX3, HNF4A, HOGA1, HOXA1, HOXA11, HOXA13, HOXA2, HOXA3, HOXA4, HOXB1, HOXB13, HOXB3, HOXB4, HOXB5, HOXB6, HOXB7, HOXB8, HOXB9, HOXC10, HOXC11, HOXD1, HOXD3, HOXD4, HP, HPR, HPX, HR, HRG, HRH2, HRH3, HS3ST3B1, HS6ST3, HSD11B2, HSD17B13, HSD3B1, HSF4, HSF5, HSPA12A, HSPA2, HTR2C, HTR4, HTR7, ICAM1, ICAM3, ICAM4, ICAM5, ICOS, IDO1, IDO2, IFI44, IFI44L, IFIH1, IFIT1, IFIT3, IFITM1, IFNA1, IFNA8, IFNE, IGDCC3, IGF1, IGF2BP1, IGF2BP3, IGFBP1, IGFBPL1, IGFN1, IGLL5, IGSF10, IGSF23, IGSF5, IGSF9B, IKZF1, IKZF3, IL10RA, IL15, IL17RE, IL17REL, IL18R1, IL18RAP, IL1R2, IL1RAPL1, IL1RAPL2, IL21R, IL24, IL2RA, IL2RG, IL40, IL4I1, IL6, IL7R, ILDR2, INAVA, INSL6, INSM1, INSYN2B, IP6K3, IPCEF1, IRAG2, IRAK3, IRF4, IRS4, ISL1, ISLR2, ISM2, ITGA2B, ITGAL, ITGAM, ITIH1, ITIH2, ITIH3, ITIH4, ITK, IVL, IZUMO1R, JAK2, JAK3, JAKMIP3, JCHAIN, JPH4, KANK1, KBTBD11, KBTBD12, KCNA2, KCNA3, KCNB1, KCNE4, KCNE5, KCNF1, KCNG1, KCNG3, KCNH2, KCNH3, KCNH6, KCNIP3, KCNJ1, KCNJ10, KCNJ11, KCNJ12, KCNJ15, KCNJ4, KCNJ6, KCNK16, KCNK17, KCNK18, KCNK9, KCNN1, KCNN3, KCNQ1, KCNQ3, KCNQ4, KCNT1, KCNU1, KCNV1, KCTD8, KEL, KHDC1, KIAA0319, KIAA1549, KIAA2012, KIF12, KIF5A, KIR3DL2, KISS1, KL, KLC3, KLF5, KLHDC7B, KLHDC8A, KLHL1, KLHL33, KLHL38, KLHL5, KLHL6, KLK1, KLK13, KLK14, KLK15, KLK3, KLK4, KLK5, KLRC2, KLRC3, KLRC4, KLRC4-KLRK1, KLRD1, KLRG1, KLRG2, KMO, KNG1, KPNA7, KPRP, KRABD1, KRT1, KRT14, KRT15, KRT23, KRT3, KRT31, KRT32, KRT33A, KRT33B, KRT34, KRT35, KRT37, KRT38, KRT4, KRT7, KRT75, KRT80, KRT84, KRT9, KRTAP10-1, KRTAP10-10, KRTAP10-11, KRTAP10-12, KRTAP10-3, KRTAP10-4, KRTAP10-5, KRTAP10-6, KRTAP10-7, KRTAP10-8, KRTAP10-9, KRTAP12-1, KRTAP12-2, KRTAP12-3, KRTAP12-4, KRTAP3-3, KRTAP4-1, KRTAP5-10, KRTAP5-11, KRTAP5-4, KRTAP9-1, L1TD1, LAMA3, LAMB4, LAMC3, LAMP3, LAPTM5, LAX1, LBP, LBX1, LCE2B, LCN15, LCN8, LCN9, LCP1, LECT2, LEFTY2, LEMD1, LEP, LGALS7, LGALS7B, LGALS9, LGALS9B, LGALS9C, LGI3, LGR5, LHFPL5, LHX2, LHX8, LHX9, LILRA2, LILRB1, LIN28B, LIN7A, LINGO2, LIPC, LKAAEAR1, LMO3, LMO4, LOC102724971, LPAR6, LPL, LPO, LPXN, LRCOL1, LRFN2, LRP1B, LRP8, LRRC10B, LRRC14B, LRRC18, LRRC31, LRRC38, LRRC4B, LRRC52, LRRC55, LRRTM3, LRRTM4, LSAMP, LTA, LTB, LTC4S, LTF, LURAP1, LY6G6C, LY6H, LY9, LY96, LYPD6, LYVE1, LYZ, LZTS3, MAB21L1, MAB21L2, MAB21L3, MAB21L4, MACROD1, MAG, MAGEA1, MAGEA10, MAGEA11, MAGEA12, MAGEA2, MAGEA2B, MAGEA3, MAGEA4, MAGEA6, MAGEA9B, MAGEB1, MAGEB10, MAGEB2, MAGEC1, MAJIN, MAML2, MAP3K15, MAP3K7CL, MAPK10, MAPK15, MAPK4, MARK1, MARVELD3, MAS1, MAST1, MAT1A, MBL2, MC4R, MCIDAS, MCOLN3, MCTP2, MDFIC, MDGA1, MDK, ME1, MEDAG, MEFV, MEGF10, MEI1, MEIOB, MEIOC, MEIS2, MEOX1, MESP1, MFSD6L, MGAT3, MGAT4C, MGAT5B, MICA, MICB, MISP, MKX, MLC1, MLLT3, MLXIPL, MMD, MMP10, MMP13, MMP17, MMP3, MN1, MNDA, MNX1, MOBP, MOG, MOGAT2, MORN5, MOXD1, MPPED1, MREG, MROH2A, MROH2B, MROH7, MROH9, MS4A1, MSI1, MSMB, MT1A, MT1B, MT1F, MT1G, MT1H, MT1X, MT3, MTNR1A, MUC1, MUC19, MUC2, MUC20, MUC21, MUC3A, MUC5AC, MUC6, MYBPC1, MYBPC2, MYBPH, MYEOV, MYH14, MYL2, MYL7, MYLK2, MYLK3, MYMK, MYO15A, MYO18B, MYO1G, MYOD1, MYOM2, MYOT, MYOZ2, MYRIP, MZB1, NAALADL1, NBPF4, NBPF6, NCAM2, NCAPD2, NCCRP1, NCEH1, NCF1, NCF4, NCOA3, NCR1, NDST4, NECAB3, NECTIN4, NEDD1, NEFL, NEFM, NELL2, NEU4, NEURL3, NEUROD1, NEUROG2, NFKBIZ, NGB, NGFR, NHERF2, NIBAN3, NKAIN3, NKAIN4, NKAPL, NKD1, NKG7, NKPD1, NKX2-1, NKX2-2, NKX2-3, NKX2-5, NLGN4Y, NLRP13, NLRP2, NLRP5, NLRP7, NLRP8, NME8, NMU, NMUR1, NOBOX, NOL3, NOL4, NOS2, NOTUM, NOXA1, NPAP1, NPAS3, NPBWR1, NPFFR2, NPHS1, NPL, NPM2, NPTX1, NPW, NPY, NPY4R, NPY5R, NR1H4, NR5A1, NR5A2, NRG4, NRGN, NRN1, NRTN, NRXN1, NRXN2, NT5C1B-RDH14, NTMT2, NTN1, NTNG1, NTNG2, NTRK2, NTSR2, NUGGC, NUP93, NWD1, NXPH4, NYAP2, NYNRIN, OAS2, OASL, OCA2, OCLN, ODAD2, ODAD3, OGDHL, OIT3, OLFM1, ONECUT2, OR10K1, OR10K2, OR10T2, OR13G1, OR13H1, OR14A16, OR1C1, OR1J1, OR1N1, OR1N2, OR2AT4, OR2G6, OR2L13, OR2L2, OR2L3, OR2T10, OR2T11, OR2T2, OR2T27, OR2T29, OR2T3, OR2T34, OR2T35, OR2T5, OR2V1, OR2W3, OR3A2, OR4F17, OR51B2, OR51B5, OR51B6, OR51I1, OR51M1, OR51Q1, OR52E4, OR52E6, OR52E8, OR52L1, OR56A5, OR5B21, OR5H2, OR5M11, OR6F1, OR6K6, OR6N1, ORM1, ORM2, OSTN, OTC, OTOG, OTOGL, OTOP1, OTX2, OVOL1, P2RX5, P2RY10, P2RY2, P2RY8, PABPC1L2A, PABPC1L2B, PADI3, PAH, PAK3, PAK5, PAK6, PAPPA2, PARD3B, PARM1, PARP14, PARP15, PASK, PAX3, PAX9, PCDH11X, PCDH11Y, PCDHA2, PCDHB2, PCDHB6, PCDHB7, PCP4, PCSK1N, PCSK2, PCSK6, PDCD1LG2, PDE1A, PDE3B, PDE4B, PDE4C, PDE4DIP, PDE7A, PDGFRA, PDIA2, PDZD7, PDZRN4, PEBP4, PEG3, PELI1, PELI2, PEMT, PERM1, PF4, PF4V1, PFKP, PFN2, PGA3, PGA4, PGA5, PGC, PGLYRP2, PGLYRP3, PGLYRP4, PHACTR3, PHGDH, PHLDA2, PIK3C2G, PIK3CG, PIPOX, PIRT, PITPNM2, PITPNM3, PIWIL1, PIWIL4, PKD2L1, PKD2L2, PKDCC, PKHD1, PKHD1L1, PLA2G12B, PLA2G2A, PLA2G2D, PLA2G4A, PLA2G4C, PLA2G4D, PLA2G4F, PLAAT1, PLCB4, PLCZ1, PLD6, PLEK, PLEKHD1, PLEKHG1, PLEKHG4B, PLEKHH1, PLEKHS1, PLG, PLIN1, PLN, PLPP1, PLPPR1, PLXNA2, PNMA5, PNMA6A, PNMA8A, PNMT, PNOC, PNPLA1, PON1, POPDC1, POTEB, POTEB2, POTEB3, POTEC, POTED, POTEE, POTEF, POTEG, POTEH, POTEI, POTEJ, POTEM, POU2F3, POU3F3, POU6F2, PPARGC1B, PPBP, PPDPFL, PPFIBP2, PPIAL4C, PPIAL4E, PPL, PPM1H, PPP1R14C, PPP1R14D, PPP1R1B, PPP1R27, PPP1R3A, PRAC1, PRAC2, PRAMEF11, PRAMEF12, PRAMEF14, PRAMEF19, PRAMEF2, PRAMEF20, PRAMEF26, PRAMEF4, PRAMEF5, PRAMEF6, PRAMEF7, PRAMEF8, PRAMEF9, PRB1, PRB2, PRB3, PRB4, PRDM1, PRDM14, PRDM16, PRDM6, PRDM8, PRF1, PRIMA1, PRKAA2, PRKAR1B, PRKCB, PRKCQ, PRODH2, PRPH, PRR15L, PRR18, PRR19, PRR27, PRR32, PRR36, PRR5L, PRR7, PRSS1, PRSS12, PRSS16, PRSS2, PRSS21, PRSS36, PRSS50, PRSS55, PSD2, PSG1, PSG11, PSG2, PSG4, PSG5, PSG6, PSG7, PSG9, PSMB11, PSMB9, PSTPIP2, PTGER4, PTGES3L-AARSD1, PTGIR, PTGS2, PTK6, PTK7, PTMS, PTPN12, PTPN14, PTPN18, PTPN22, PTPRC, PTPRM, PTPRR, PTPRT, PTPRU, PTPRZ1, PXYLP1, PYDC1, PYHIN1, PZP, QPRT, QRFPR, RAB17, RAB37, RAB39A, RAB3C, RAB6B, RAET1L, RAI14, RALYL, RASAL1, RASGEF1B, RASGEF1C, RASGRF1, RASGRP2, RBBP8NL, RBFOX1, RBM24, RBMY1D, RBP4, RBPMS2, RCOR2, RDH16, REDIC1, REEP2, REG4, REM1, REN, RERG, RERGL, RET, RFTN1, RGL3, RGS1, RGS13, RGS16, RGS22, RGS7, RGS9, RGS9BP, RHCG, RHEX, RHOF, RHOXF2B, RIMS1, RIMS4, RIN1, RIPOR2, RIPPLY2, RIPPLY3, RNASE3, RND2, RNF103-CHMP3, RNF133, RNF148, RNF150, RNF157, RNF182, RNF183, RNF223, RNF43, ROBO1, ROBO2, ROS1, RPL39L, RRAD, RSPH1, RSPO3, RSPO4, RTBDN, RTN4R, RTN4RL2, RTP3, RUBCNL, RUFY4, S100A1, S100A14, S100A7, S100A7A, S100A9, S1PR3, S1PR4, S1PR5, SAA1, SAA2, SAA4, SACK1A, SACK1C, SACK1G, SALL3, SAMD15, SAMD5, SAMD9, SAMD9L, SAMSN1, SAPCD2, SBSN, SCEL, SCG2, SCGB1D2, SCGB1D4, SCGB2A1, SCML4, SCNN1A, SCNN1G, SCRG1, SCRT1, SCRT2, SCUBE2, SCX, SDK1, SEC14L6, SELE, SELENOV, SELL, SELP, SERINC2, SERPINA1, SERPINA10, SERPINA11, SERPINA3, SERPINA4, SERPINA6, SERPINA7, SERPINB2, SERPINB7, SERPINC1, SERPINE2, SERPINF1, SERPINF2, SEZ6, SEZ6L, SFRP2, SFRP5, SFTA2, SFTPA1, SFTPA2, SFTPB, SFTPC, SFTPD, SGCZ, SGK1, SGK3, SH2D1A, SH2D1B, SH3GL2, SH3GL3, SH3RF2, SHANK2, SHCBP1L, SHH, SHISA8, SHISA9, SHOX2, SIDT1, SIGLEC12, SIGLEC15, SIGLEC6, SIM1, SIM2, SIRPG, SIT1, SIX3, SIX6, SKOR2, SLA, SLAMF1, SLAMF6, SLAMF7, SLAMF8, SLC10A4, SLC12A3, SLC13A5, SLC14A1, SLC15A1, SLC15A5, SLC16A11, SLC17A2, SLC17A4, SLC17A8, SLC18A3, SLC1A2, SLC1A3, SLC22A10, SLC22A12, SLC22A16, SLC22A25, SLC22A3, SLC22A31, SLC25A21, SLC25A4, SLC26A5, SLC28A1, SLC2A2, SLC2A7, SLC30A10, SLC30A8, SLC34A2, SLC35F3, SLC38A8, SLC39A2, SLC45A3, SLC46A1, SLC46A2, SLC47A1, SLC4A9, SLC51A, SLC5A1, SLC5A12, SLC5A5, SLC60A1, SLC6A11, SLC6A2, SLC6A4, SLC7A2, SLC8A3, SLC9A2, SLC9A3, SLC9A9, SLCO1A2, SLCO1B1, SLCO1B3, SLCO4A1, SLFN12L, SLFN14, SLITRK2, SLITRK5, SLPI, SMAP2, SMCO2, SMIM10, SMIM17, SMIM22, SMIM24, SMTNL2, SNAP25, SNCB, SNORC, SNTA1, SNX18, SNX31, SOBP, SOFU1, SOHLH2, SOST, SOWAHA, SOX1, SOX12, SOX14, SOX21, SOX6, SOX7, SOX8, SP140, SP8, SPATA21, SPATA31D3, SPATA4, SPDEF, SPDYE17, SPHKAP, SPIB, SPINK6, SPINT3, SPIRE2, SPMAP2, SPMIP5, SPOCK1, SPP2, SPPL2C, SPRR2A, SPRR2E, SPRR2F, SPSB4, SPTA1, SPTBN2, SPTBN5, SRCIN1, SRGN, SRPK3, SRRM3, SRY, SSPN, SSTR2, SSTR5, SSX1, SSX2, ST6GAL1, ST6GALNAC1, ST8SIA1, ST8SIA2, ST8SIA4, ST8SIA5, STAC2, STAMBPL1, STAP1, STEAP4, STRA8, STRC, STX1B, SUCNR1, SULT1B1, SULT2A1, SULT4A1, SUSD5, SVOPL, SYCE1, SYCE1L, SYCP2, SYN1, SYN2, SYNPO2, SYT1, SYT10, SYT13, SYT4, SYT5, SYT7, TACSTD2, TAFA4, TAFA5, TAS2R19, TAS2R41, TAS2R60, TASL, TAT, TBATA, TBC1D26, TBC1D28, TBC1D3, TBC1D3F, TBC1D3G, TBC1D3K, TBX20, TBX21, TBX3, TBX4, TBXT, TC2N, TCEAL5, TCF21, TCF24, TCIM, TCL1A, TCP11, TDO2, TDRD12, TEKT2, TENM1, TENM2, TESPA1, TET1, TEX101, TEX28, TEX35, TF, TFAP2B, TFAP2C, TFCP2L1, TFDP3, TFEC, TGFB2, TGM4, THEM6, THEMIS, THSD7B, TIFAB, TIGIT, TIMD4, TKTL1, TLCD3B, TLE2, TLL2, TLR1, TLR10, TLR5, TLR6, TLR8, TLX1, TLX3, TM4SF4, TM4SF5, TMC4, TMEFF1, TMEM119, TMEM125, TMEM130, TMEM132D, TMEM150C, TMEM156, TMEM171, TMEM178B, TMEM179, TMEM184A, TMEM191B, TMEM191C, TMEM213, TMEM265, TMEM38A, TMEM52, TMEM61, TMEM63C, TMEM71, TMEM74, TMIE, TMPRSS11A, TMPRSS11E, TMPRSS13, TMSB15A, TNF, TNFAIP2, TNFAIP3, TNFRSF11A, TNFRSF11B, TNFRSF13B, TNFRSF17, TNFRSF19, TNFRSF9, TNFSF10, TNFSF18, TNFSF8, TNMD, TNNT1, TNNT3, TOR4A, TOX, TOX2, TP53AIP1, TPD52L1, TPO, TPPP, TPPP3, TPSAB1, TPSB2, TPSD1, TPTE, TPTE2, TRAF1, TRARG1, TRAT1, TRDN, TRH, TRIM10, TRIM15, TRIM22, TRIM43, TRIM43B, TRIM48, TRIM49, TRIM49B, TRIM49C, TRIM49D1, TRIM49D2, TRIM58, TRIM64, TRIM64B, TRIM69, TRIM71, TRIM72, TRIM73, TRIM74, TRIM77, TRMT9B, TRNP1, TRPC4, TRPC6, TRPM5, TRPM8, TSHZ2, TSKS, TSPAN1, TSPEAR, TSPY2, TSPY3, TSPYL5, TTC29, TTC39A, TTLL6, TTR, TUBAL3, TUBB3, TUBB4A, TULP3, TXK, TXLNB, TXNRD3, TYMP, TYRO3, UBASH3A, UBASH3B, UBD, UBE2QL1, UBE2U, UBQLN3, UCN3, UGT1A9, UGT2A1, UGT2A2, UGT2B10, UGT2B11, UGT2B15, UGT2B4, UGT2B7, ULBP3, UMOD, UNC13A, UNC13C, UNC5C, UNC5D, UNC79, UNC93A, UPB1, UPK1B, UROC1, USH1C, USH1G, USH2A, USP17L11, USP17L13, USP17L15, USP18, USP2, USP26, USP43, USP9Y, UTS2B, VASH2, VAV3, VCAM1, VCX3A, VCX3B, VEPH1, VIPR1, VIT, VNN1, VNN2, VRTN, VSIG8, VSNL1, VSTM2B, VSTM2L, VTCN1, VTN, VWA3A, VWA5B2, VWC2, WDFY4, WDR64, WDR93, WFDC2, WFIKKN1, WFIKKN2, WIF1, WIPI1, WNT1, WNT10B, WNT3, WNT5A, WNT6, WNT7A, WNT9A, XAGE1B, XCL1, XCL2, XCR1, XKR4, YBX2, ZAR1, ZBP1, ZBTB16, ZBTB8B, ZC3H12D, ZDHHC11, ZDHHC11B, ZDHHC22, ZFHX3, ZFP57, ZFR2, ZIM2, ZNF185, ZNF208, ZNF334, ZNF492, ZNF534, ZNF536, ZNF541, ZNF560, ZNF676, ZNF704, ZNF705A, ZNF716, ZNF728, ZNF729, ZNF80, ZNF831, ZNF98, ZP4
